Paper: PMC3578172
Source: Rummagene, which extracts columns of genes from supplementary tables. Genes are given as human symbols even where the study used another organism, and not in the table's order.

Column: v1.xml-Table_1-Gene
Genes (7): IGF1R, IGF2R, VEGFA, AGTR1, IGF1, GAPDH, IGF2
